Paper: PMC11353625
Gene lists read by software from the paper's tables and supplementary files (Rummagene). Names were converted to human gene symbols, whatever the organism studied; row order is not kept.

Column: genes-15-01103.nxml-Table_2-Gene
Genes (9): FCGR2B, PRKDC, RIGI, IFI16, STING1, LRRFIP1, TRIM40, MX1, CGAS
